Paper: PMC2928577
Source: Rummagene, which extracts columns of genes from supplementary tables. Genes are given as human symbols even where the study used another organism, and not in the table's order.

Column: v1.xml-Table_3-Gene
Genes (11): PPM1H, FLNC, TCERG1L, PRKG1, HK1, NXPH1, CDH13, ERICH3, ATP11A, NRXN1, HKDC1
